Paper: PMC5260963
Gene lists read by software from the paper's tables and supplementary files (Rummagene). Names were converted to human gene symbols, whatever the organism studied; row order is not kept.

Column: proteomes-04-00030.nxml--Gene_Names
Caption: of −2.4 (IQR −3.3 to −2.0). For the complete list of changed proteins, see **Table 1**  List of relevantly changed proteins according to Welch t-test, at false discovery ratio < 0.05, s0 = 0.05. Numbers of identified peptides and unique peptides are also providedMAP1BHLA-DQA1C19orf52IGHDMCM2MLIPSTMN2Q7Z7K6MCM4EMG1NUDT12DHFR;DHFRL1OSBPL6MCM7ANGPTL3TMEM2DDX20ISG15CCDC25NBEAL1BCO2HALASAH1CYP2S1GPX1CLEC16AACTR1BCHMP1ACTBSFOLH1;FOLH1BKHNYNFRG1SRP72PLSCR3ERFFNBP1SEPP1RHPN2ELOVL1MRPS7RIN1ITIH5CAMK2G;CAMK2A;CAMK2BNT5DC2FAN1OXNAD1ALOX5APMACF1CPA3KRT80MYBPC2ERAP2YOD1TLCD1UBE3B
Genes (50): ACTR1B, ALOX5AP, ANGPTL3, ASAH1, BCO2, CCDC25, CEMIP2, CHMP1A, CLEC16A, CPA3, CTBS, CYP2S1, DDX20, ELOVL1, EMG1, ERAP2, ERF, FAN1, FNBP1, FRG1, GPX1, HAL, HLA-DQA1, ISG15, ITIH5, KHNYN, KRT80, MACF1, MAP1B, MCM2, MCM4, MCM7, MLIP, MRPS7, MYBPC2, NBEAL1, NT5DC2, NUDT12, OSBPL6, OXNAD1, PLSCR3, RHPN2, RIN1, SELENOP, SRP72, STMN2, TIMM29, TLCD1, UBE3B, YOD1
